Gene lists read by software from the paper's tables and supplementary files (Rummagene). Names were converted to human gene symbols, whatever the organism studied; row order is not kept.

Genes (6): YY1, CEBPA, FOXP3, MYOD1, E2F1, GATA4
Column: v1.xml-Table_2-Regulatory_TFsfrom_MOPAT

Paper: PMC5952361
